Paper: PMC6347987
Source: Rummagene, which extracts columns of genes from supplementary tables. Genes are given as human symbols even where the study used another organism, and not in the table's order.

Column: GHFBB-11-S098.nxml--display_name
Caption: nodes based of degree value, betweenness centrality, and closeness centrality values were identified (see **table 1**)  Central nodes of Main connected component of PPI network of BE relative to gastric cardia,. BC and CC refer to betweenness centrality and closeness centrality, respectively. The common genes between top nodes based on Degree, BC, and CC are shown in red colorKITCFTRIMPDH2MYBFLT1GLULADHFE1ATP4ACCKBRCPS1HDC
Genes (11): KIT, CCKBR, CPS1, HDC, GLUL, IMPDH2, ADHFE1, CFTR, ATP4A, FLT1, MYB
